Gene lists read by software from the paper's tables and supplementary files (Rummagene). Names were converted to human gene symbols, whatever the organism studied; row order is not kept.

Genes (6): APOC4, EEF1A1, MMRN1, PI16, PLTP, SAA1
Column: main.nxml-Table_2-protein

Paper: PMC11403418
